Paper: PMC6505043
Gene lists read by software from the paper's tables and supplementary files (Rummagene). Names were converted to human gene symbols, whatever the organism studied; row order is not kept.

Column: 42003_2019_416_MOESM3_ESM.xlsx-Fig_4B-Unnamed_1
Caption: RNA sequencing data have been deposited to the Gene Expression Omnibus (GSE**1**)  Supplementary Data 1
Genes (192): COL4A2 TGFB1 PRNP ACTA1 MRAS SVIL SMTN ITGB5 SCHIP1 GAA MYLK SPHK1 MYOZ1 OCEL1 SGCA KCNH1 MYL2 FOXO4 FDPS HSPB2 MEF2D MYOG LDB3 MYL4 DMPK LPIN1 MYH8 TNNI2 ADAM12 TEAD4 TNNI1 SYNGR2 PYGM ACTN3 SH2B1 DTNA MYL11 SLC6A8 GNAO1 MAPK12 PKIA DENND2B MYBPC3 CAV3 AKT2 RIT1 TPM2 IFRD1 MYOM1 MB NOS1 ATP6AP1 FABP3 MYBPH MYH2 BDKRB2 PPFIA4 EIF4A2 SGCD FKBP1B MYF6 COL15A1 SPARC ABLIM1 MAPRE3 GSN KLF5 FLII SH3BGR TNNT2 KCNH2 ENO3 CKMT2 NOTCH1 ITGA7 IGF1 SOD3 STC2 ATP2A1 MYH3 GABARAPL2 CHRNB1 PVALB CDKN1A COL1A1 TCAP HSPB8 SIRT2 MYH9 SSPN TNNT1 WWTR1 ANKRD2 EPHB3 GADD45B CACNG1 COL6A3 BHLHE40 BAG1 NAV2 SPEG MYH1 RB1 CRAT SORBS1 TNNT3 FST AGRN PTP4A3 TAGLN ACHE HRC CSRP3 ADCY9 EFS CHRNA1 TNNC1 GJA5 ACTN2 NCAM1 MYOM2 NQO1 LSP1 CNN3 ACTC1 ACSL1 IGFBP3 MEF2C TPD52L1 MYL1 REEP1 DMD PLXNB2 COL3A1 AEBP1 PGAM2 MYO1C LAMA2 ERBB3 LARGE1 CRYAB CLU PTGIS ITGB4 CDH13 FXYD1 MEF2A CKB ITGB1 PPP1R3C TNNC2 GPX3 CAMK2B CTF1 MYL6B AGL APLNR COX7A1 AK1 HDAC5 SORBS3 CHRNG RYR1 DAPK2 CASQ2 MYH4 PICK1 TPM3 MYH7 SGCG IGFBP7 VIPR1 PDE4DIP CKM KIFC3 PSEN2 COX6A2 DES MYL3 PFKM BIN1 CASQ1 COL6A2 FHL1 PDLIM7 FGF2 SPTAN1 APP APOD CD36 TSC2 HBEGF

Column: 42003_2019_416_MOESM3_ESM.xlsx-Fig_4B-Unnamed_10
Caption: RNA sequencing data have been deposited to the Gene Expression Omnibus (GSE**1**)  Supplementary Data 1
Genes (190): UQCR11 IDH3A MTRR POR NNT ATP5MC2 CYB5R3 ATP5F1D AIFM1 MFN2 COX7C IDH1 NDUFS1 HADHA ATP6V1H CASP7 PRDX3 NDUFS8 ALAS1 ECI1 NDUFC1 ATP6V0B ATP1B1 ACADVL ATP5MF BCKDHA MRPL11 NDUFB6 CPT1A IDH3B LDHA NDUFA3 ATP5F1B MRPS15 NDUFB7 FXN COX7A2L NQO2 IDH2 VDAC3 NDUFA1 SLC25A20 OGDH TIMM13 TIMM17A SDHC ATP5PO SLC25A4 SUCLA2 MTRF1 ETFB RETSAT TCIRG1 COX8A NDUFS6 ACADSB IMMT ISCU CYC1 SLC25A5 DLAT NDUFB5 COX4I1 GPX4 TIMM9 SLC25A11 ACAT1 HTRA2 NDUFA9 NDUFA7 TOMM22 MRPS12 ATP6V1G1 PDHB COX15 ATP5F1A SLC25A12 TIMM50 ATP6V1C1 ACAA2 NDUFA8 OXA1L SDHA CYCS NDUFS4 NDUFA6 DECR1 PDK4 ATP6V1F GLUD1 ATP5F1C MRPS22 RHOT1 SUCLG1 LDHB ECH1 COX6C HADHB NDUFS7 SUPV3L1 COX5A UQCRC1 ABCB7 DLST POLR2F ALDH6A1 ATP5MC1 TIMM10 ETFA BDH2 NDUFB4 ATP5MC3 PHYH VDAC1 ATP5PD GOT2 ATP5PF COX6A1 NDUFS2 ATP6V1D UQCR10 SURF1 TIMM8B ATP5PB COX7B FDX1 HSPA9 MRPS30 PDHA1 MRPL15 COXFA4 PHB2 MTX2 UQCRB COX10 CS DLD NDUFC2 COX5B ACADM HSD17B10 OPA1 PMPCA VDAC2 NDUFB8 BAX UQCRC2 ATP6V1E1 UQCRQ NDUFB2 ACO2 MRPS11 COX6B1 HCCS MRPL35 NDUFAB1 ISCA1 COX17 UQCRFS1 CYB5A SDHD MDH1 MDH2 NDUFS3 IDH3G MGST3 ATP5F1E NDUFB3 ATP5MG PDHX COX11 UQCRH GRPEL1 SDHB AFG3L2 ETFDH NDUFV2 SLC25A3 RHOT2 ATP6AP1 PDP1 NDUFA5 ECHS1 LRPPRC MRPL34 OAT NDUFA2 COX7A2 NDUFV1 TOMM70

Column: 42003_2019_416_MOESM3_ESM.xlsx-Fig_4B-Unnamed_19
Caption: RNA sequencing data have been deposited to the Gene Expression Omnibus (GSE**1**)  Supplementary Data 1
Genes (173): G0S2 FOSB RCAN1 SLC2A6 DRAM1 SDC4 ZFP36 SERPINB2 LITAF TSC22D1 PLAU CFLAR NR4A3 CXCL1 NFIL3 GEM KDM6B CSF1 TRIB1 PHLDA1 IFIT2 BIRC3 MXD1 KLF9 IL6ST CCNL1 LDLR NFKB1 LAMB3 BHLHE40 FOSL1 INHBA IER2 IL1B SERPINB8 IRS2 TAP1 CEBPB TUBB2A IL18 MCL1 CCL2 PNRC1 EFNA1 NAMPT EIF1 KLF6 PDE4B PTPRE TNFRSF9 ZBTB10 CLCF1 EGR2 IFNGR2 AREG F3 DUSP1 BTG3 BCL3 MSC PDLIM5 GCH1 FOSL2 YRDC PLAUR TNFSF9 VEGFA SGK1 RHOB PTGER4 TIPARP RIPK2 TNFAIP3 PMEPA1 GADD45A SLC16A6 JUNB B4GALT5 TNFAIP8 ZC3H12A CCN1 DUSP2 GFPT2 TLR2 CEBPD EGR3 TRIP10 NFAT5 KLF4 BCL6 PANX1 DUSP4 BTG2 IRF1 CD80 SLC2A3 IER5 PLK2 NR4A1 CCND1 MAP2K3 SIK1 REL DENND5A ATP2B1 PTGS2 SERPINE1 B4GALT1 NFKBIA PPP1R15A SAT1 JAG1 TNIP2 NFKB2 DUSP5 SPHK1 PLPP3 GADD45B ABCA1 MYC DNAJB4 CDKN1A OLR1 IL15RA JUN RELA RELB FUT4 ID2 TNFAIP2 CD44 SNN RNF19B SPSB1 RIGI TGIF1 ATF3 EGR1 FJX1 NFKBIE PTX3 EHD1 MAFF MAP3K8 IER3 TANK NINJ1 ICAM1 SOD2 ETS2 FOS TNIP1 MARCKS TRAF1 SMAD3 KLF10 BTG1 IFIH1 HES1 PFKFB3 PLEK BIRC2 KLF2 HBEGF NFE2L2 SQSTM1 STAT5A PER1 TNC LIF SOCS3 NR4A2 EDN1
